Paper: PMC10512735 (part 2 of 2)
Gene lists read by software from the paper's tables and supplementary files (Rummagene). Names were converted to human gene symbols, whatever the organism studied; row order is not kept.

Column: JEX2-2-e106-s002.xlsx-ST3_Brain_sEVP_proteins-Gene_1
Genes (835): AAK1, ABCA1, ABCD2, ABCG2, ABHD6, ABI1, ABI2, ABL2, ABR, ACAA1, ACLY, ACOD1, ACOT7, ACRBP, ACSL3, ACSL6, ACTC1, ACTG1, ACTN1, ACTN2, ACTN4, ADAP2, ADARB2, ADCY1, ADCY6, ADCY9, ADD1, ADGRL3, AGAP2, AGAP3, AGFG1, AGO1, AHCY, AHSA1, AIFM3, AIMP2, AKR1C3, ALCAM, ALDH2, ALDOA, ALDOC, ALG2, AMPD2, AMPD3, AMPH, ANK2, ANXA1, ANXA11, ANXA2, ANXA3, ANXA4, ANXA5, ANXA6, ANXA7, AP1B1, AP1G1, AP1M1, AP1M2, AP1S1, AP1S2, AP2A1, AP2A2, AP2B1, AP2M1, AP2S1, AP3B2, AP3D1, AP3M2, AP3S1, AP3S2, APMAP, APOBEC3H, AQP4, AQR, ARF3, ARF4, ARF5, ARF6, ARL1, ARL15, ARL2, ARL3, ARL6IP5, ARL8A, ARL8B, ARMC8, ARPC2, ARPC3, ARPC4, ARPC5, ARRB1, ASAP1, ASNS, ATCAY, ATG7, ATP4A, ATP5ME, ATP5MG, ATP5PD, ATP5PF, ATP6AP2, ATP6V0A1, ATP6V0C, ATP6V1D, ATP6V1F, ATP9A, ATRN, ATXN10, BAG4, BAG5, BANF1, BASP1, BIN1, BIN2, BLMH, BPNT1, BRK1, BSN, BTAF1, BZW2, C12orf57, C1QB, CAB39, CADM1, CADM2, CADM3, CALB1, CALB2, CALM2, CALR, CAMKV, CAND1, CAP1, CAP2, CAPZB, CAV1, CBR1, CBR3, CCAR2, CCNY, CCT6A, CD14, CD47, CD63, CD81, CD82, CDC42, CDC42BPB, CDC73, CDIPT, CDK5, CDS1, CDS2, CENPE, CETN2, CHD6, CHMP3, CHMP6, CHMP7, CHP1, CKAP5, CLCN5, CLDN1, CLVS1, CMIP, CNDP2, CNIH2, CNOT1, CNR1, CNTN1, COASY, COPB1, COPS4, COPS5, COPS7A, COPS7B, COPS8, COTL1, COX5A, COX7C, CPLX1, CPLX2, CPNE1, CPNE2, CPNE3, CPNE4, CPNE5, CPNE6, CPNE7, CPNE8, CPNE9, CPT1C, CRPPA, CSE1L, CSN2, CSN3, CSNK2B, CSPG5, CSRP1, CTBP1, CUL1, CUL2, CUL3, CUL4A, CUL4B, CUL5, CYCS, DAAM1, DAAM2, DCLK1, DCTN1, DCTN2, DCTN3, DDB1, DDX1, DDX3Y, DDX59, DDX6, DGKB, DIP2B, DLG1, DLG2, DLG4, DMXL2, DNA2, DNM1L, DNM2, DNPEP, DOC2A, DOCK5, DOCK7, DPP10, DPP6, DPP8, DPP9, DRG1, DUS3L, DYNC2I1, EEF1A1, EEF1G, EEF2, EFHD2, EFR3A, EFR3B, EHD1, EHD3, EHD4, EIF3A, EIF3B, ELMO1, ELOB, ELP3, EMB, ENPP6, EPDR1, EPHA4, EPN1, EPN2, ERC2, EXOC2, EXOC3, EXOC7, EXOC8, FAAH, FARP1, FAS, FBLL1, FBXO2, FBXO41, FCGR1A, FDPS, FGF12, FGFR4, FHAD1, FIS1, FLOT1, FLOT2, FMN2, FNIP1, FNTA, FOLH1, FSCN1, FSD1, FXYD1, FXYD6, FYN, GAK, GAS7, GBA2, GDE1, GDPD1, GDPD5, GET4, GFRA1, GGT7, GID8, GIT1, GLB1L, GMFB, GNA11, GNA12, GNA13, GNA14, GNAI1, GNAI2, GNAI3, GNAL, GNAO1, GNAQ, GNAZ, GNL1, GPD1L, GPD2, GPHN, GPM6A, GPM6B, GRIA1, GRIA2, GRIA3, GRID1, GRIK3, GRIK4, GRIK5, GRM1, GRM2, GRM3, GRM5, GRM7, GRM8, GRN, GSK3B, GSPT2, GSTM1, GSTM2, GSTM4, GSTM5, GSTO1, GSTP1, GYS1, HACD3, HAGH, HCK, HCN2, HDAC6, HDHD2, HGS, HID1, HINT3, HK1, HMGB1, HMOX2, HNRNPC, HNRNPK, HNRNPM, HNRNPU, HPCA, HPRT1, HSBP1, HSPA5, HSPA9, HTT, IGSF8, ILF2, IMPA1, INVS, IPO4, IPO5, IPO7, IPO9, IST1, ISYNA1, ITPKA, ITPR1, ITPR2, KALRN, KCNA1, KCNA2, KCNA3, KCNA4, KCNA6, KCNC1, KCNJ3, KCNK1, KCNV1, KCTD1, KIF2A, KIF5B, KIF5C, KIF7, KIFAP3, KIT, KLC1, KLC2, KPNB1, KRT7, KRT8, KRT82, LAMA2, LAMB2, LAMC1, LAMP1, LAMP2, LAMP5, LAT2, LDHA, LDHB, LDHC, LGI1, LGMN, LIN7A, LIN7C, LRBA, LRCH1, LRP1, LRRC7, LY6E, LY6H, LYN, LYNX1, MACF1, MADD, MAL2, MAP1A, MAP1B, MAP6, MAPT, MARK1, MARK2, MAST3, MAT2B, MBOAT7, MCTS1, MFGE8, MGLL, MGST3, MIF, MLC1, MOB4, MON2, MPI, MPP2, MPP3, MROH7, MT-CO2, MTMR1, MTOR, MYADM, MYH10, MYH9, MYL6, MYO1C, MYO1E, MYO1F, MYO5A, MYO9B, NAA15, NAA25, NAGK, NBEA, NCALD, NCAM1, NCAM2, NCAN, NCDN, NCEH1, NCKAP1, NCS1, NDRG2, NDRG3, NDRG4, NEDD4, NEFM, NF1, NFASC, NGEF, NID1, NME1, NME2, NMT1, NOL3, NPM1, NPR3, NPTN, NRCAM, NRN1, NSF, NT5C, NT5C3A, NTM, NUDT3, NUMB, OGT, OLA1, OMG, OPLAH, OSBP, OTUB1, OXR1, OXSR1, P2RY12, P3H3, P4HB, PACS1, PADI2, PAFAH1B1, PAK5, PALM, PARD3B, PARK7, PCBP1, PCBP2, PDCD6, PDE1A, PDE1B, PDE2A, PDE4D, PDGFD, PDIA3, PDPK1, PDXK, PEA15, PEBP1, PECR, PEF1, PEX5L, PFDN1, PFDN5, PFDN6, PGAM1, PGAM2, PGK1, PHB2, PI4KA, PICK1, PIGC, PIMREG, PKP4, PLCB1, PLCH1, PLCH2, PLCL2, PLEC, PLPP3, PLPPR1, PLPPR2, PLPPR4, PLS3, PMM1, PPIA, PPIB, PPID, PPM1E, PPM1H, PPME1, PPP1CA, PPP1CB, PPP1R3A, PPP2R1A, PPP5C, PRDX1, PRDX2, PRDX4, PRDX5, PRDX6, PREX1, PREX2, PRMT1, PRPS1, PRRT1, PRRT2, PRRT3, PRUNE1, PSD3, PSMD1, PSMD2, PSMD3, PSMD5, PSMD6, PSMD7, PSMD8, PSME1, PTK2, PTK2B, PTPA, PTPRA, PTPRD, PTPRF, PTPRG, PTPRJ, PTPRS, PURA, PYGB, PYGL, PYGM, RAB10, RAB12, RAB13, RAB14, RAB18, RAB1A, RAB1B, RAB21, RAB23, RAB2A, RAB2B, RAB35, RAB3A, RAB3B, RAB3C, RAB3D, RAB4A, RAB4B, RAB5A, RAB5B, RAB5C, RAB6A, RAB6B, RAB7A, RAB8A, RAB8B, RAC1, RAC3, RALA, RALB, RAN, RAP1A, RAP1B, RAP2A, RAP2B, RAP2C, RBX1, RECQL5, REEP5, RFTN2, RGS17, RGS20, RGS6, RGS7, RGS7BP, RHEB, RHOA, RHOB, RHOC, RHOG, RIC8A, RIMS2, RIN1, RLBP1, ROCK1, ROCK2, ROGDI, RRAGC, RRAS2, RTN1, RTN3, RTN4, RUFY3, RYR2, RYR3, S100B, S1PR1, SACM1L, SACS, SAR1A, SBF1, SCAI, SCN1A, SCN1B, SCN2A, SCN2B, SCN4B, SCOC, SCRN1, SELENOO, SET, SIDT1, SIK3, SIRPA, SKP1, SLC12A7, SLC17A1, SLC17A2, SLC18A2, SLC1A4, SLC30A1, SLC30A3, SLC32A1, SLC43A2, SLC44A1, SLC44A2, SLC60A1, SMAP1, SNAP91, SNRPD1, SNRPD2, SNRPD3, SNX1, SNX12, SNX2, SNX27, SNX3, SNX4, SOCS3, SPAG1, SPTBN1, SRC, SRPK1, SRPK2, SRR, SRRT, STIP1, STK11, STK39, STMN1, STOM, STRN3, STUM, STX12, STX16, STX1A, STX1B, STX6, STX7, SULT4A1, SUSD2, SV2A, SV2B, SV2C, SYK, SYN1, SYN2, SYN3, SYNC, SYNJ1, SYNPR, SYPL1, SYT1, SYT12, SYT2, SYT3, SYT5, SYT7, TAOK1, TESC, TF, THEM6, THOP1, THY1, TIGAR, TIPRL, TKT, TLN2, TMCO1, TMED9, TMEM121B, TMOD3, TMX2, TNPO2, TNPO3, TPBG, TPM1, TPM2, TPM3, TPP2, TPPP, TPPP3, TPRG1L, TPT1, TRABD2B, TRARG1, TRIM2, TRIM21, TRIM3, TRIM9, TRIO, TRPV2, TSN, TSPAN2, TTC7B, TTPAL, TTYH1, TTYH2, TTYH3, TWF1, TXNRD1, TYRP1, UBA1, UBA3, UBB, UBE2M, UBE2N, UBE2O, UBXN6, UCHL1, UQCR10, UQCRC2, UQCRH, USO1, USP9X, VAC14, VAMP1, VAMP2, VAMP3, VAPB, VAT1L, VCAN, VDAC1, VDAC2, VDAC3, VPS18, VPS28, VPS29, VPS35, VPS45, VPS51, VPS52, VPS53, VTI1A, WASF1, WASF3, WBP2, WDR1, WDR11, WDR13, WDR20, WDR26, WDR33, WDR37, WDR47, WDR48, WDR7, WFS1, XPO1, XPO7, YKT6

Column: JEX2-2-e106-s002.xlsx-ST5_Lung_sEVP_proteins-Gene_1; JEX2-2-e106-s002.xlsx-ST1_Tissue-serum_EVP_comparison-Unnamed_16
Genes (772): A2M, AACS, ABCA1, ABCA3, ABCA5, ABCB4, ABCB5, ABCD2, ABI1, ABI2, ABI3, ACAA1, ACADL, ACE, ACLY, ACSL1, ACTC1, ACTG1, ACTN1, ACTN2, ACTN4, ADAM9, ADARB1, ADCY6, ADH1A, ADK, ADRB2, AGRN, AHCY, AHSG, AIMP1, AKAP5, ALCAM, ALDOA, ALDOC, ANO1, ANO6, ANXA1, ANXA11, ANXA2, ANXA3, ANXA4, ANXA5, ANXA6, ANXA7, ANXA8, ANXA9, AOC3, AP1B1, AP1G1, AP1M1, AP1M2, AP1S1, AP1S2, AP2A1, AP2A2, AP2B1, AP2M1, AP2S1, APEH, APMAP, APOA1, APOA4, APOB, APOE, APOH, AQP1, AQP5, ARF3, ARF4, ARF5, ARF6, ARHGAP45, ARL8A, ARL8B, ARPC2, ARPC3, ARPC4, ARPC5, ARRB1, ASAH1, ASAP1, ASPH, ATP4A, ATP5ME, ATP5MG, ATP5MK, ATP5PD, ATP6V0A1, ATP9A, ATRN, BAG5, BANF1, BASP1, BCAM, BHMT, BLMH, BPNT1, BRK1, BROX, BST2, BTAF1, BTBD9, CAB39, CADM1, CALM2, CALR, CALU, CAMP, CAND1, CAP1, CAPZB, CASQ1, CASQ2, CAV1, CAV2, CAV3, CAVIN1, CAVIN2, CBLB, CBR1, CBR3, CCNY, CCT6A, CD151, CD177, CD180, CD34, CD36, CD38, CD47, CD48, CD5L, CD63, CD81, CD82, CD9, CD99, CDC37, CDC42, CDC73, CDCP1, CDIPT, CEMIP2, CETN2, CHADL, CHD1L, CHIA, CHMP3, CHMP5, CHP1, CISD1, CISD2, CKLF, CLCC1, CLDN1, CLIC1, CLIC3, CLIC4, CLIC5, CNDP2, CNN2, CNPY2, CNST, COG2, COPA, COPB1, COPS4, COX5A, COX5B, COX6C, COX7C, CPNE1, CPNE2, CPNE3, CPNE4, CPNE5, CPNE6, CPNE7, CPNE8, CPNE9, CPT1B, CR1L, CRK, CSE1L, CSK, CTSG, CUL1, CUL3, CUL5, CXCR4, CYB5A, CYCS, DAAM1, DAD1, DAG1, DCTN1, DCTN2, DDAH2, DDB1, DDOST, DDX6, DIP2B, DLG1, DLG2, DNM2, DPEP1, DPP4, DSG3, DUS3L, DYSF, ECE1, EDNRA, EEA1, EEF1A1, EEF1D, EEF1G, EEF2, EFEMP1, EFHD2, EFR3A, EGFR, EHD1, EHD2, EHD3, EHD4, EIF1, ELMO1, EMB, EMP2, ENPP3, ENPP4, EOMES, EPCAM, EPDR1, EPHA2, EPHB3, EPN2, EPPK1, EPS15, ERAP1, ERN2, ERP29, ERP44, ERVMER34-1, ESAM, ESYT1, ESYT2, EVPL, EXOC4, F11R, FABP1, FABP4, FABP5, FADS2, FARP1, FBLN5, FBN1, FBN2, FBXO6, FCGR1A, FCHO2, FDPS, FERMT3, FGFR4, FHL1, FIS1, FLNA, FLNB, FLNC, FLOT1, FLOT2, FMN2, FMO1, FMO2, FN1, FNTA, FXYD1, FXYD3, FXYD5, FYN, FZD7, G6PD, GANAB, GBP2, GDE1, GDPD1, GET4, GGT1, GIPC2, GLOD4, GMFB, GNA11, GNA12, GNA13, GNA14, GNAI1, GNAI2, GNAI3, GNAL, GNAO1, GNAQ, GNB1, GNS, GP1BB, GPD2, GPM6A, GPM6B, GPRC5A, GPX1, GPX3, GPX5, GRIK1, GRIK4, GRN, GSTA1, GSTA3, GSTA4, GSTM1, GSTM2, GSTM4, GSTM5, GSTO1, GSTP1, GSTT1, HCK, HELZ, HEXA, HGS, HIF3A, HM13, HNRNPC, HNRNPK, HPCA, HPRT1, HSPA5, HSPB1, HYOU1, ICAM1, ICAM2, IDE, IGF2R, ILK, INF2, ING3, INMT, INSR, IPO5, IST1, ISYNA1, ITIH4, JAK1, JCHAIN, KANK2, KIF1A, KIF5B, KIF7, KIFAP3, KLC1, KNG1, KPNB1, KRT7, KRT8, KRT82, KRTAP1-1, LAMA3, LAMA4, LAMA5, LAMB1, LAMB2, LAMB3, LAMC1, LAMP1, LAMP2, LAMP3, LASP1, LCP1, LDHA, LDHB, LEMD2, LIFR, LIMS1, LIN7A, LIN7C, LMAN1, LMAN2, LMBRD1, LMF1, LPAR1, LRP1, LRP2, LRRC1, LRRN4, LY6S, LYN, MACF1, MAGT1, MAL2, MANF, MBP, MCAT, MESD, MFAP2, MFGE8, MGAT1, MGRN1, MGST3, MLEC, MOB1B, MPP7, MRC1, MRS2, MT-CO2, MT-CYB, MTCH2, MTM1, MTPAP, MUC1, MUC13, MUC4, MVP, MYADM, MYCBP, MYG1, MYH10, MYH14, MYH9, MYL6, MYLK, MYO15A, MYO1B, MYO1C, MYO1D, MYOF, NACA, NAPSA, NCALD, NCEH1, NCKAP1, NEDD4, NEFM, NIBAN1, NID1, NINJ1, NME1, NME2, NOMO1, NOX4, NPC1, NPC2, NPM1, NPNT, NPR2, NPTN, NRP1, NSDHL, NSF, NT5C3A, NUCB1, NUCB2, NUDC, NUTF2, OAT, OCLN, OLFM4, OSTC, OSTF1, P2RX4, P4HB, PA2G4, PACS1, PAFAH1B1, PALM2AKAP2, PALS1, PARK7, PARVA, PARVB, PATJ, PBDC1, PCBP1, PCBP2, PDCD6, PDE5A, PDIA3, PDIA4, PDIA6, PECAM1, PEF1, PEPD, PGAM1, PGAM2, PGK1, PGM1, PHB2, PHEX, PI4KA, PKD2, PLAC8, PLCB3, PLCD1, PLD1, PLD2, PLEC, PLK1, PLP2, PLPP3, PLS1, PLS3, PLVAP, PMM2, POC5, PODXL, PON1, PON3, PPIA, PPIB, PPIC, PPP1CA, PPP1CB, PPP1R3A, PPP2R1A, PRDX1, PRDX2, PRDX4, PRDX5, PRDX6, PREP, PREX2, PROM1, PSMD2, PSMD3, PSMD6, PSMD7, PSMD8, PSME1, PTBP1, PTGFRN, PTGIS, PTK2, PTK7, PTMA, PTMS, PTPA, PTPRC, PTPRE, PTPRF, PTTG1, PURA, PYGB, PYGL, PYGM, RAB10, RAB12, RAB13, RAB14, RAB18, RAB1A, RAB1B, RAB21, RAB2A, RAB2B, RAB35, RAB3A, RAB3B, RAB3C, RAB3D, RAB4A, RAB4B, RAB5A, RAB5B, RAB5C, RAB6A, RAB6B, RAB7A, RAB8A, RAB8B, RABL3, RAC1, RAC3, RALA, RALB, RAMP2, RAP1A, RAP1B, RAP2A, RAP2B, RAP2C, RASA3, RCN1, RCN2, REEP5, REPS2, RER1, RFTN2, RGCC, RHOA, RHOB, RHOC, RHOG, ROCK1, ROCK2, RPN1, RPN2, RRAGC, RRAS, RRAS2, RSU1, RTKN2, RTN1, RTN2, RTN3, RTN4, S100A6, S100G, S1PR1, S1PR2, SAMM50, SAR1A, SAR1B, SBDS, SCN2A, SCN4B, SCRIB, SDE2, SDHA, SDHB, SEC62, SECISBP2, SELENOT, SFTPD, SGCB, SGCE, SIDT2, SIKE1, SKP1, SLC1A4, SLC33A1, SLC43A2, SLC44A1, SLC44A2, SLC44A3, SLK, SMC1B, SMG7, SNAP91, SNF8, SNRPD3, SNTB1, SNTB2, SNX1, SNX12, SNX19, SNX2, SNX27, SNX3, SNX5, SPAG1, SPCS2, SPCS3, SPDYA, SPNS1, SPTBN1, SRBD1, SRC, SRPRB, SSPN, STAB1, STAM, STAT3, STIP1, STK26, STK35, STOM, STS, STT3A, STUB1, STX11, STX12, STX3, STX4, STX7, SUGT1, SURF4, SUSD2, SYPL1, TAOK1, TAOK3, TAP1, TECR, TESK2, TF, TFRC, TGM2, THBS3, THEM6, THRB, THY1, TIMP3, TJP2, TKT, TLN1, TLN2, TLR3, TMA16, TMED1, TMED2, TMED4, TMED5, TMED9, TMOD1, TMX1, TMX3, TOM1, TOR1B, TPCN1, TPM1, TPM2, TPM3, TPM4, TPP2, TPPP3, TPT1, TRARG1, TREH, TRIP10, TRNT1, TRPC6, TRPV2, TSN, TSPAN2, TTC38, TTC7B, TTYH3, TUSC3, TXNL1, TXNRD1, UBA1, UBB, UPK1B, UQCR10, UQCR11, UQCRB, UQCRC1, UQCRC2, UQCRH, UQCRQ, VAMP5, VAMP8, VAT1, VCL, VDAC1, VDAC2, VDAC3, VIPAS39, VNN1, VPS29, VPS35, VPS36, VPS45, VSX2, VTI1B, VWF, WASF1, WASF2, WASL, WDR1, WDR7, WLS, WWP1, XDH, YIPF6, ZMPSTE24

Column: JEX2-2-e106-s002.xlsx-ST1_Tissue-serum_EVP_comparison-Unnamed_2
Genes (833): AAK1, ABCA1, ABCD2, ABCG2, ABHD6, ABI1, ABI2, ABL2, ABR, ACAA1, ACLY, ACOD1, ACOT7, ACRBP, ACSL3, ACSL6, ACTC1, ACTG1, ACTN1, ACTN2, ACTN4, ADAP2, ADARB2, ADCY1, ADCY6, ADCY9, ADD1, ADGRL3, AGAP2, AGAP3, AGFG1, AGO1, AHCY, AHSA1, AIFM3, AIMP2, AKR1C3, ALCAM, ALDH2, ALDOA, ALDOC, ALG2, AMPD2, AMPD3, AMPH, ANK2, ANXA1, ANXA11, ANXA2, ANXA3, ANXA4, ANXA5, ANXA6, ANXA7, AP1B1, AP1G1, AP1M1, AP1M2, AP1S1, AP1S2, AP2A1, AP2A2, AP2B1, AP2M1, AP2S1, AP3B2, AP3D1, AP3M2, AP3S1, AP3S2, APMAP, APOBEC3H, AQP4, AQR, ARF3, ARF4, ARF5, ARF6, ARL1, ARL15, ARL2, ARL3, ARL6IP5, ARL8A, ARL8B, ARMC8, ARPC2, ARPC3, ARPC4, ARPC5, ARRB1, ASAP1, ASNS, ATCAY, ATG7, ATP4A, ATP5ME, ATP5MG, ATP5PD, ATP5PF, ATP6AP2, ATP6V0A1, ATP6V0C, ATP6V1D, ATP6V1F, ATP9A, ATRN, ATXN10, BAG4, BAG5, BANF1, BASP1, BIN1, BIN2, BLMH, BPNT1, BRK1, BSN, BTAF1, BZW2, C12orf57, C1QB, CAB39, CADM1, CADM2, CADM3, CALB1, CALB2, CALM2, CALR, CAMKV, CAND1, CAP1, CAP2, CAPZB, CAV1, CBR1, CBR3, CCAR2, CCNY, CCT6A, CD14, CD47, CD63, CD81, CD82, CDC42, CDC42BPB, CDC73, CDIPT, CDK5, CDS1, CDS2, CENPE, CETN2, CHD6, CHMP3, CHMP6, CHMP7, CHP1, CKAP5, CLCN5, CLDN1, CLVS1, CMIP, CNDP2, CNIH2, CNOT1, CNR1, CNTN1, COASY, COPB1, COPS4, COPS5, COPS7A, COPS7B, COPS8, COTL1, COX5A, COX7C, CPLX1, CPLX2, CPNE1, CPNE2, CPNE3, CPNE4, CPNE5, CPNE6, CPNE7, CPNE8, CPNE9, CPT1C, CRPPA, CSE1L, CSN2, CSN3, CSNK2B, CSPG5, CSRP1, CTBP1, CUL1, CUL2, CUL3, CUL4A, CUL4B, CUL5, CYCS, DAAM1, DAAM2, DCLK1, DCTN1, DCTN2, DCTN3, DDB1, DDX1, DDX3Y, DDX59, DDX6, DGKB, DIP2B, DLG1, DLG2, DLG4, DMXL2, DNA2, DNM1L, DNM2, DNPEP, DOC2A, DOCK5, DOCK7, DPP10, DPP6, DPP8, DPP9, DRG1, DUS3L, DYNC2I1, EEF1A1, EEF1G, EEF2, EFHD2, EFR3A, EFR3B, EHD1, EHD3, EHD4, EIF3A, EIF3B, ELMO1, ELOB, ELP3, EMB, ENPP6, EPDR1, EPHA4, EPN1, EPN2, ERC2, EXOC2, EXOC3, EXOC7, EXOC8, FAAH, FARP1, FAS, FBLL1, FBXO2, FBXO41, FCGR1A, FDPS, FGF12, FGFR4, FHAD1, FIS1, FLOT1, FLOT2, FMN2, FNIP1, FNTA, FOLH1, FSCN1, FSD1, FXYD1, FXYD6, FYN, GAK, GAS7, GBA2, GDE1, GDPD1, GDPD5, GET4, GFRA1, GGT7, GID8, GIT1, GLB1L, GMFB, GNA11, GNA12, GNA13, GNA14, GNAI1, GNAI2, GNAI3, GNAL, GNAO1, GNAQ, GNAZ, GNL1, GPD1L, GPD2, GPHN, GPM6A, GPM6B, GRIA1, GRIA2, GRIA3, GRID1, GRIK3, GRIK4, GRIK5, GRM1, GRM2, GRM3, GRM5, GRM7, GRM8, GRN, GSK3B, GSPT2, GSTM1, GSTM2, GSTM4, GSTM5, GSTO1, GSTP1, GYS1, HACD3, HAGH, HCK, HCN2, HDHD2, HGS, HID1, HINT3, HK1, HMGB1, HMOX2, HNRNPC, HNRNPK, HNRNPM, HNRNPU, HPCA, HPRT1, HSBP1, HSPA5, HSPA9, HTT, IGSF8, ILF2, IMPA1, INVS, IPO4, IPO5, IPO7, IPO9, IST1, ISYNA1, ITPKA, ITPR1, ITPR2, KALRN, KCNA1, KCNA2, KCNA3, KCNA4, KCNA6, KCNC1, KCNJ3, KCNK1, KCNV1, KCTD1, KIF2A, KIF5B, KIF5C, KIF7, KIFAP3, KIT, KLC1, KLC2, KPNB1, KRT7, KRT8, KRT82, LAMA2, LAMB2, LAMC1, LAMP1, LAMP2, LAMP5, LAT2, LDHA, LDHB, LDHC, LGI1, LGMN, LIN7A, LIN7C, LRBA, LRCH1, LRP1, LRRC7, LY6E, LY6H, LYN, LYNX1, MACF1, MADD, MAL2, MAP1A, MAP1B, MAP6, MAPT, MARK1, MARK2, MAST3, MAT2B, MBOAT7, MCTS1, MFGE8, MGLL, MGST3, MIF, MLC1, MOB4, MON2, MPI, MPP2, MPP3, MROH7, MT-CO2, MTMR1, MTOR, MYADM, MYH10, MYH9, MYL6, MYO1C, MYO1E, MYO1F, MYO5A, MYO9B, NAA15, NAA25, NAGK, NBEA, NCALD, NCAM1, NCAM2, NCAN, NCDN, NCEH1, NCKAP1, NCS1, NDRG2, NDRG3, NDRG4, NEDD4, NEFM, NF1, NFASC, NGEF, NID1, NME1, NME2, NMT1, NOL3, NPM1, NPR3, NPTN, NRCAM, NRN1, NSF, NT5C, NT5C3A, NTM, NUDT3, NUMB, OGT, OLA1, OMG, OPLAH, OSBP, OTUB1, OXR1, OXSR1, P2RY12, P3H3, P4HB, PACS1, PADI2, PAFAH1B1, PAK5, PALM, PARD3B, PARK7, PCBP1, PCBP2, PDCD6, PDE1A, PDE1B, PDE2A, PDE4D, PDGFD, PDIA3, PDXK, PEA15, PEBP1, PECR, PEF1, PEX5L, PFDN1, PFDN5, PFDN6, PGAM1, PGAM2, PGK1, PHB2, PI4KA, PICK1, PIGC, PIMREG, PKP4, PLCB1, PLCH1, PLCH2, PLCL2, PLEC, PLPP3, PLPPR1, PLPPR2, PLPPR4, PLS3, PMM1, PPIA, PPIB, PPID, PPM1E, PPM1H, PPME1, PPP1CA, PPP1CB, PPP1R3A, PPP2R1A, PPP5C, PRDX1, PRDX2, PRDX4, PRDX5, PRDX6, PREX1, PREX2, PRMT1, PRPS1, PRRT1, PRRT2, PRRT3, PRUNE1, PSD3, PSMD1, PSMD2, PSMD3, PSMD5, PSMD6, PSMD7, PSMD8, PSME1, PTK2, PTK2B, PTPA, PTPRA, PTPRD, PTPRF, PTPRG, PTPRJ, PTPRS, PURA, PYGB, PYGL, PYGM, RAB10, RAB12, RAB13, RAB14, RAB18, RAB1A, RAB1B, RAB21, RAB23, RAB2A, RAB2B, RAB35, RAB3A, RAB3B, RAB3C, RAB3D, RAB4A, RAB4B, RAB5A, RAB5B, RAB5C, RAB6A, RAB6B, RAB7A, RAB8A, RAB8B, RAC1, RAC3, RALA, RALB, RAN, RAP1A, RAP1B, RAP2A, RAP2B, RAP2C, RBX1, RECQL5, REEP5, RFTN2, RGS17, RGS20, RGS6, RGS7, RGS7BP, RHEB, RHOA, RHOB, RHOC, RHOG, RIC8A, RIMS2, RIN1, RLBP1, ROCK1, ROCK2, ROGDI, RRAGC, RRAS2, RTN1, RTN3, RTN4, RUFY3, RYR2, RYR3, S100B, S1PR1, SACM1L, SACS, SAR1A, SBF1, SCAI, SCN1A, SCN1B, SCN2A, SCN2B, SCN4B, SCOC, SCRN1, SELENOO, SET, SIDT1, SIK3, SIRPA, SKP1, SLC12A7, SLC17A1, SLC17A2, SLC18A2, SLC1A4, SLC30A1, SLC30A3, SLC32A1, SLC43A2, SLC44A1, SLC44A2, SLC60A1, SMAP1, SNAP91, SNRPD1, SNRPD2, SNRPD3, SNX1, SNX12, SNX2, SNX27, SNX3, SNX4, SOCS3, SPAG1, SPTBN1, SRC, SRPK1, SRPK2, SRR, SRRT, STIP1, STK11, STK39, STMN1, STOM, STRN3, STUM, STX12, STX16, STX1A, STX1B, STX6, STX7, SULT4A1, SUSD2, SV2A, SV2B, SV2C, SYK, SYN1, SYN2, SYN3, SYNC, SYNJ1, SYNPR, SYPL1, SYT1, SYT12, SYT2, SYT3, SYT5, SYT7, TAOK1, TESC, TF, THEM6, THOP1, THY1, TIGAR, TIPRL, TKT, TLN2, TMCO1, TMED9, TMEM121B, TMOD3, TMX2, TNPO2, TNPO3, TPBG, TPM1, TPM2, TPM3, TPP2, TPPP, TPPP3, TPRG1L, TPT1, TRABD2B, TRARG1, TRIM2, TRIM21, TRIM3, TRIM9, TRIO, TRPV2, TSN, TSPAN2, TTC7B, TTPAL, TTYH1, TTYH2, TTYH3, TWF1, TXNRD1, TYRP1, UBA1, UBA3, UBB, UBE2M, UBE2N, UBE2O, UBXN6, UCHL1, UQCR10, UQCRC2, UQCRH, USO1, USP9X, VAC14, VAMP1, VAMP2, VAMP3, VAPB, VAT1L, VCAN, VDAC1, VDAC2, VDAC3, VPS18, VPS28, VPS29, VPS35, VPS45, VPS51, VPS52, VPS53, VTI1A, WASF1, WASF3, WBP2, WDR1, WDR11, WDR13, WDR20, WDR26, WDR33, WDR37, WDR47, WDR48, WDR7, WFS1, XPO1, XPO7, YKT6
